Paper: PMC11347468
Source: Rummagene, which extracts columns of genes from supplementary tables. Genes are given as human symbols even where the study used another organism, and not in the table's order.

Column: 12026_2024_9464_MOESM1_ESM.docx-0-Antigen
Genes (26): CCR7, CD14, CD163, CD24, CD33, CD34, CD38, CD40, CD68, CD80, CD86, CEACAM8, CLEC4C, CX3CR1, FCGR1A, FGFR2, FUT4, IL3RA, LAG3, NCAM1, PROM1, PTPRC, SDC1, THBD, TLR2, TLR7
